Gene lists read by software from the paper's tables and supplementary files (Rummagene). Names were converted to human gene symbols, whatever the organism studied; row order is not kept.

Genes (18): BDNF, SERPINA1, CFB, CCL5, FGG, CRP, B2M, NCAM1, CFI, CR1, SFXN1, TTR, ATP5MK, CFH, A2M, SERPINF1, FCN2, CP
Column: jad-74-jad190434.nxml--Sample_set; jad-74-jad190434-s001.docx-0-Unnamed_0; jad-74-jad190434-s001.docx-1-; jad-74-jad190434-s001.docx-2-; jad-74-jad190434-s001.docx-3-; and 1 more
Caption: discrimination of normal/abnormal amyloid status groups, and compared to the discriminant ability of age. **Table 3**  AUC statistics per protein, for the classification of normal / abnormal brain amyloid status. Abbreviations: AUC, area under the curve; CI, 95% confidence intervalFCN2AgeCFIC4B2MCathepsin DapoEA1AT

Genes (5): FCN2, CFI, B2M, SERPINA1, C4A
Column: jad-74-jad190434.nxml--Variable

Paper: PMC7175945
